Source: Rummagene, which extracts columns of genes from supplementary tables. Genes are given as human symbols even where the study used another organism, and not in the table's order.

Genes (256): A4GALT AASDHPPT ABHD5 ACAA2 ACACB ACADL ACADVL ACER1 ACER2 ACER3 ACOT8 ACSL1 ACSL3 ACSL4 ACSL5 ACSL6 ACSM1 ACSM2A ACSM2B ACSM3 AGK AGMO AGPAT1 AGPAT2 AGPAT3 AGPAT4 AGPAT5 AGPS AKR1B1 ALDH1A2 ALDH3A2 ALDH8A1 ALG9 ALOX12 ALOX12B ALOX15 ALOX15B ALOX5 ASAH1 ASAH2 ASAH2B AWAT1 AWAT2 B3GALNT1 B3GALT4 B3GNT5 B4GALNT1 B4GALT6 CBR4 CDIPT CDS1 CDS2 CEPT1 CERK CERS1 CERS2 CERS3 CERS4 CERS5 CERS6 CH25H CHKA CHPT1 CRLS1 CYP51A1 DEGS1 DEGS2 DGAT1 DGAT2 DGAT2L6 DGKE DHCR24 DHCR7 DOLK DOLPP1 DPAGT1 DPM1 EBP ECHS1 ELOVL1 ELOVL2 ELOVL3 ELOVL4 ELOVL5 ELOVL6 ELOVL7 ERG28 FA2H FADS1 FADS2 FADS3 FADS6 FAR1 FAR2 FASN FDFT1 FDPS FIG4 GAL3ST1 GALC GBA1 GBA2 GBA3 GBGT1 GGPS1 GK GLA GLB1 GNPAT GPAM GPAT2 GPAT4 HACD1 HACD2 HACD3 HACD4 HADH HADHA HEXB HMGCR HMGCS1 HMGCS2 HPGDS HSD17B4 IDI1 IDI2 INPP5E KDSR LARGE1 LCAT LCLAT1 LIAS LIPC LIPT2 LPCAT1 LPCAT2 LPCAT3 LPCAT4 LPGAT1 LPIN1 LPIN2 LSS LYPLA1 LYPLA2 MBOAT1 MBOAT2 MBOAT7 MECR MGLL MOGAT1 MOGAT2 MOGAT3 MTM1 MTMR3 MVD NAGA OCRL OLAH ORMDL1 ORMDL2 ORMDL3 OXSM PECR PEMT PEX2 PGAP2 PGAP3 PGS1 PI4K2A PI4KA PI4KB PIGA PIGB PIGG PIGK PIGN PIGO PIGW PIK3C2A PIK3C2B PIK3C2G PIK3CA PIK3CB PIK3CD PIK3CG PIK3R1 PIKFYVE PIP5K1A PISD PLA2G15 PLA2G1B PLA2G4A PLA2G4B PLA2G4C PLA2G4F PLA2G5 PLA2G6 PLCB1 PLCE1 PLD1 PLPP1 PLPP2 PLPP3 PLSCR1 PLSCR2 PLSCR3 PLSCR4 PNPLA3 PPT1 PSAP PSAPL1 PTDSS1 PTDSS2 PTEN PTGS1 PTGS2 SACM1L SAMD8 SC5D SCD SCD5 SELENOI SERINC1 SERINC4 SERINC5 SGMS1 SGMS2 SGPL1 SGPP1 SGPP2 SLC27A1 SLC27A2 SMPD1 SMPD2 SMPD3 SMPD4 SMPDL3A SMPDL3B SOAT1 SPHK1 SPHK2 SPTLC1 SPTLC2 SPTLC3 SPTSSA SPTSSB SQLE SRD5A3 ST3GAL5 ST6GALNAC6 ST8SIA1 ST8SIA3 ST8SIA5 TECR UGCG UGT8
Column: pnas.2011310117.sd02.xlsx-Table_S2_-_siRNA_screen_of_lipi-Header_abbreviations

Paper: PMC7486749
